Paper: PMC3197641
Source: Rummagene, which extracts columns of genes from supplementary tables. Genes are given as human symbols even where the study used another organism, and not in the table's order.

Column: pcbi.1002225.s019.xlsx-Top200-Gene
Caption: or later replication as pluripotency is lost are provided in Tables S3, S4, S5, **S6**  Human pluripotency fingerprint genes. Replication timing and transcription values for genes included in the top 200, 100, and 20 human pluripotency fingerprint regions, with genes in common with the mouse pluripotency fingerprint highlighted in bold font.(XLSX)  Click here for additional data file
Genes (145): AASS, ABAT, ABCG5, ABCG8, ADD2, ADRA2A, AEBP2, ALG1, ALG2, ALOX5AP, APIP, AQP11, ARAP3, ARFGEF1, ARIH1, BBIP1, BCAT1, BHLHE41, BPNT1, C16orf89, C18orf21, CAST, CD207, CD44, CETN3, CFAP298, CLEC4F, CLIP4, CLNS1A, CPB2, CRBN, DENND11, DNAI7, DNAJC12, DPPA2, DPPA4, DTL, EED, EEF2KMT, ELL2, ELP2, ERAP1, ERAP2, ETFRF1, FAM43A, FCHSD1, FEZF1, FEZF2, FIGLA, FOXB2, GALNT1, GBX2, GCLC, GCM1, GLRX, GOLGA6B, HDAC3, HIGD2B, HIKESHI, HTR2A, IARS2, IL5RA, IRAG2, IVNS1ABP, JAKMIP2, KLF6, KLHL25, KRAS, LCP1, LIX1, LMNTD1, LNPEP, LRPPRC, LYSMD3, MAP3K1, MEDAG, METTL22, MIER3, MOCOS, NABP1, NAGPA, NPM1, NR3C1, ORMDL1, OSGEPL1, OTUD6B, PAMR1, PCARE, PCDHGA10, PCDHGA11, PCDHGA12, PCDHGA7, PCDHGA8, PCDHGA9, PCDHGB4, PCDHGB5, PCDHGB6, PCDHGB7, PCDHGC3, PCDHGC4, PCDHGC5, PCSK1, PDCD4, PDHX, PIP4P2, PLEKHA5, PMS1, RASGRP1, RELL2, RGS1, RHOBTB3, RIOK2, RNF133, RNF148, SEC61B, SETD9, SIRT1, SIX1, SIX4, SLC12A2, SLC39A6, SPDL1, SSBP1, SSPN, TAS2R1, TAS2R3, TAS2R4, TAS2R5, TBX20, TCP10L, TEX26, TLX3, TMEM186, TMEM44, TMEM64, TRNT1, TSEN15, TSLIG3B, VPS13A, WEE2, YPEL5, ZNF124, ZNF669, ZNF670, ZNF695

Column: pcbi.1002225.s019.xlsx-Top100-Gene
Genes (84): AASS, ABAT, ADD2, ADRA2A, ALG1, APIP, ARFGEF1, BBIP1, C16orf89, C18orf21, CAST, CD207, CD44, CETN3, CLEC4F, CLIP4, CPB2, DENND11, DPPA2, DPPA4, EEF2KMT, ELL2, ERAP1, ERAP2, FAM43A, FEZF1, FIGLA, FOXB2, GBX2, GCLC, GCM1, GLRX, KLF6, LCP1, LIX1, LMNTD1, LNPEP, MEDAG, METTL22, NAGPA, NPM1, ORMDL1, OSGEPL1, PAMR1, PCARE, PCDHGA10, PCDHGA11, PCDHGA12, PCDHGA7, PCDHGA8, PCDHGA9, PCDHGB4, PCDHGB5, PCDHGB6, PCDHGB7, PCDHGC3, PCDHGC4, PCDHGC5, PCSK1, PDCD4, PDHX, PMS1, RASGRP1, RGS1, RHOBTB3, RIOK2, RNF133, RNF148, SPDL1, SSBP1, TAS2R1, TAS2R3, TAS2R4, TAS2R5, TBX20, TEX26, TLX3, TMEM186, TMEM44, TSEN15, TSLIG3B, VPS13A, WEE2, YPEL5

Column: pcbi.1002225.s019.xlsx-Top20-Gene
Genes (10): APIP, CAST, CD44, ERAP1, FOXB2, KLF6, PDHX, RASGRP1, TSLIG3B, VPS13A

Column: pcbi.1002225.s020.xlsx-Human_HIST1-Gene
Caption: of protocadherins (PCDs), and the majority of the Hist1 cluster of core histone genes (**Table S7**)  Human and mouse HIST1 genes. Replication timing and transcription values across genes in the major HIST1 cluster in human and mouse.(XLSX)  Click here for additional data file
Genes (49): H1-1, H1-2, H1-3, H1-4, H1-5, H1-6, H2AC1, H2AC11, H2AC12, H2AC13, H2AC14, H2AC15, H2AC16, H2AC17, H2AC4, H2AC6, H2AC8, H2BC1, H2BC11, H2BC12, H2BC13, H2BC14, H2BC15, H2BC17, H2BC3, H2BC5, H2BC9, H3C1, H3C10, H3C11, H3C12, H3C2, H3C3, H3C4, H3C6, H3C7, H3C8, H4C1, H4C11, H4C12, H4C13, H4C2, H4C3, H4C4, H4C5, H4C6, H4C7, H4C8, H4C9
